Paper: PMC2734382
Gene lists read by software from the paper's tables and supplementary files (Rummagene). Names were converted to human gene symbols, whatever the organism studied; row order is not kept.

Column: v1.xml-Table_3-Gene
Genes (88): NXPE3, IFI6, BTG2, ANG, SPRY2, ARSD, CLEC2D, S1PR4, TNFRSF17, SHISA5, PNOC, SORT1, AIM2, RABAC1, ZSWIM6, TMEM156, IFITM3, WASHC3, PRDX4, VIM, ITM2C, PIM2, PYCARD, IFI35, TXNDC11, ZBP1, SGK1, ITM2B, ST3GAL1, CD27, ADA2, CHST12, CCR6, CD79A, ISG20, ITGAL, H2BC9, TXNDC5, RNASET2, TRIM69, EVI2B, LMO4, GPR18, LPAR6, SLC27A3, HSD17B11, BTN3A3, CDK12, IPCEF1, HCST, H2AJ, JCHAIN, NPC2, EAF2, LIME1, GSDMB, LDLR, BTN3A2, TRIB1, TLE5, MGST3, B3GALT4, TENT5C, IRF7, CEBPD, S100A10, CD1C, PRDM1, HLA-E, SSR4, PHGDH, ZFP36, HLA-F, CRIM1, CDKN2C, LMBRD1, TRANK1, PTPRCAP, IFITM1, LY6E, H4C12, XBP1, NCF4, MID1IP1, HFE, H1-2, CD96, TBX15

Column: v1.xml-Table_4-Gene
Genes (23): HSPA4L, PRRT3, CLIC2, AP3M2, MYC, HDGFL3, TGFBR3, TMOD1, CRY1, RPS7, POGLUT3, LRPPRC, STEAP3, TEX15, RASGRP1, CD80, FUCA1, SMARCA2, GCSAM, PLAAT3, SACS, PEG10, SORD
